Gene lists read by software from the paper's tables and supplementary files (Rummagene). Names were converted to human gene symbols, whatever the organism studied; row order is not kept.

Genes (1878): AARS2, ABCA3, ABCA8, ABCB6, ABCC4, ABCD3, ABHD8, ABI2, ABLIM1, ACAA2, ACADM, ACADS, ACAP1, ACAT1, ACBD7, ACKR3, ACKR5, ACOT7, ACP5, ACSL3, ACSL4, ACSM3, ACSM5, ACTB, ACTG1, ACTG2, ACTL6A, ACTN3, ACVR2A, ADA2, ADAM17, ADAM32, ADAMTS10, ADAP1, ADARB1, ADCK2, ADCY3, ADCY6, ADD2, ADD3, ADGRG6, ADHFE1, ADM, ADORA1, ADRA1A, ADRA1B, ADSS1, ADSS2, AFF1, AGA, AGAP1, AGL, AGT, AGTRAP, AHCY, AHCYL1, AHDC1, AHNAK, AJAP1, AK2, AK3, AKAP8L, AKR7A2, AKR7A3, ALDH1A2, ALDH1L1, ALDH2, ALDH3A2, ALDH4A1, ALDH6A1, ALDH7A1, ALDH8A1, ALDOA, ALG13, ALG14, ALG2, ALKBH6, ALKBH7, ALS2, ALYREF, AMBN, AMOT, AMPD3, AMY1C, AMZ2, ANAPC5, ANG, ANKHD1, ANKMY1, ANKRD11, ANKRD24, ANKRD36B, ANKRD39, ANTXR1, ANXA1, ANXA2, ANXA5, AOC2, AP1G2, AP2S1, AP3B1, AP3D1, AP3M1, AP3M2, AP4B1, APAF1, APBB3, APLNR, APOD, APOE, APOL3, APPL2, APRT, APTX, AQP4, ARF6, ARFGAP1, ARFGAP3, ARHGAP26, ARHGEF1, ARID4B, ARL13B, ARL6IP6, ARPC2, ARPC3, ARPC4, ARPP21, ARSB, ARSJ, ART3, AS3MT, ASAP1, ASAP2, ASB1, ASCC1, ASIC3, ASMTL, ASPH, ASPHD1, ASTL, ATCAY, ATG3, ATG4C, ATOX1, ATP13A2, ATP2B3, ATP5F1D, ATP5IF1, ATP5MC1, ATP5PB, ATP6V0E1, AXL, B2M, B3GALT2, B3GAT3, B3GLCT, B3GNT4, BAG4, BATF2, BATF3, BAZ1A, BAZ1B, BBOX1, BBS10, BBX, BCAR3, BCAS4, BCCIP, BCKDHB, BCL2, BCL2L1, BCL2L15, BCL7B, BCL7C, BEST1, BHLHE40, BHLHE41, BHMT2, BICRAL, BLK, BLOC1S1, BLVRA, BMP2K, BMPR1A, BMPR1B, BMS1, BNIP2, BNIP3L, BPY2, BRAF, BRD7, BRD8, BRI3, BRWD1, BTAF1, BTD, BTF3, C1QTNF7, C1R, C1RL, C1S, C2CD2, C3, C6, C8G, CA10, CA2, CAB39L, CABYR, CACNA1A, CACNA1C, CALCOCO2, CALD1, CAMP, CAND1, CAPZA1, CARF, CARS1, CAST, CASZ1, CAT, CAV2, CBFB, CBR1, CCAR2, CCDC106, CCDC12, CCDC3, CCDC32, CCDC34, CCDC38, CCDC43, CCDC54, CCDC73, CCL2, CCL4L1, CCM2, CCN1, CCNG1, CCNL1, CCNYL1, CCR2, CCR4, CCT2, CCT3, CD14, CD163, CD1E, CD28, CD300A, CD302, CD44, CD58, CD81, CD9, CD99, CD99L2, CDC14A, CDC14B, CDC42, CDC42EP1, CDC42EP4, CDC42SE2, CDH23, CDH7, CDK15, CDKL1, CDKL3, CDKN1C, CDV3, CENPQ, CEP57, CERK, CFD, CHCHD2, CHKA, CHMP1B, CHN2, CHRM4, CHRNA9, CHRNB1, CHST10, CIAO2A, CITED4, CIZ1, CKLF, CLASP2, CLCA4, CLDN11, CLDN17, CLDN18, CLDND1, CLEC11A, CLEC2D, CLIC4, CLN5, CLNS1A, CLSTN2, CMTM3, CMTM6, CNBP, CNDP2, CNGB1, CNN3, CNNM2, CNOT7, CNPY2, CNTNAP4, COL11A1, COL17A1, COL25A1, COLEC12, COMMD6, COMT, COPB2, COPE, COPS7B, COPZ1, COPZ2, COX17, COX7B2, COX8A, CP, CPA5, CPB2, CPEB1, CPEB4, CPM, CPNE1, CPQ, CPS1, CPSF2, CPVL, CRACR2B, CRAMP1, CRELD1, CRIPT, CRLF3, CRY1, CRYL1, CSMD1, CSMD2, CSRNP3, CSRP1, CSRP2, CSRP3, CST3, CSTB, CTAG1A, CTBP1, CTNNA1, CTNNB1, CTNNBIP1, CTNND2, CTPS2, CTSB, CTSC, CTSD, CTSE, CTSF, CTSH, CTSL, CTSO, CTTN, CUEDC2, CUL1, CUL4A, CUTA, CUTC, CXCL8, CXCR4, CYB5A, CYB5D2, CYBRD1, CYP19A1, CYP1A1, CYP1B1, CYP2J2, CYP2U1, CYP4V2, DACH1, DACT2, DAD1, DAZAP2, DBI, DCTN1, DCUN1D1, DCUN1D3, DCUN1D4, DCX, DDAH1, DDO, DDT, DDX21, DDX3X, DDX47, DDX5, DEFA5, DERA, DEUP1, DFFB, DGKD, DGUOK, DHCR24, DIABLO, DIAPH3, DICER1, DIS3, DIS3L2, DISC1, DLD, DLEC1, DLL3, DNA2, DNAAF4, DNAJB12, DNAJC27, DNAJC9, DNASE2, DOC2A, DOCK10, DOCK4, DOCK7, DOK3, DPF3, DPH6, DPY19L1, DPYSL3, DRAM1, DRAM2, DSE, DSEL, DSG4, DTNA, DTNBP1, DUSP15, DUSP22, DUSP26, DUSP3, DYNC1I2, DYNLT1, DYRK1A, DYSF, ECD, ECH1, ECHDC3, ECI2, EDC4, EDNRB, EEA1, EEF1A1, EEF1G, EFCAB14, EFCAB6, EFEMP1, EFEMP2, EFHD2, EFNA1, EGFLAM, EHD1, EHD3, EHHADH, EIF2AK2, EIF2S1, EIF3B, EIF3F, EIF3L, EIF3M, EIF4A1, EIF4A3, EIF4B, EIF5, EIF5A2, ELF5, ELOA, ELOVL5, ELOVL6, ELP3, ELSPBP1, EMC6, EMP1, EMX1, EMX2, ENDOD1, ENO1, ENO3, ENPP2, ENTPD2, EPB41L5, EPS8L1, EPS8L3, ERAL1, ERBB2, ERCC8, ERGIC3, ERN2, ERVFRD-1, ESD, ESS2, ESYT3, ETFA, ETFB, EVI2A, EXD2, EXOC3, EYA2, EZH1, EZR, F11R, F13A1, F2R, F2RL3, F3, FABP6, FAM110B, FAM111A, FAM117B, FAM133A, FAM133B, FAM153A, FAM20C, FAM81A, FANCA, FAR1, FAS, FBLN7, FBXL20, FBXL3, FBXL5, FBXO11, FBXO2, FBXO30, FBXO46, FBXO8, FBXW12, FCGRT, FDX2, FERMT2, FEZ1, FFAR2, FGF1, FGF9, FHL2, FHL3, FIBIN, FLCN, FLOT2, FLVCR1, FMNL2, FN3K, FNTA, FOS, FOSL2, FOXO3, FOXP4, FOXRED1, FPR1, FSD1, FTH1, FTL, FUBP3, FUT8, FXN, FXR1, FXR2, FXYD1, FXYD7, FZD6, FZR1, G6PC3, GABARAPL2, GABRG3, GABRR1, GADD45A, GAL3ST3, GALC, GALK1, GALM, GALNT15, GALNT5, GAR1, GARIN2, GART, GAS2, GATM, GBP3, GBP6, GCA, GCK, GCLM, GCNA, GCOM1, GDPD5, GEM, GFAP, GFOD2, GFUS, GGA3, GJA1, GLB1, GLIS2, GLIS3, GLP2R, GLYCTK, GMFB, GNA12, GNA13, GNAI2, GNAO1, GNB1L, GNG5, GNG7, GNLY, GOLGA7, GOLIM4, GOLM1, GOSR2, GPAA1, GPBP1, GPBP1L1, GPD1L, GPHRB, GPM6B, GPR101, GPR137B, GPR162, GPR183, GPR65, GPR78, GPRIN3, GPS1, GRAMD2B, GRAP, GREB1, GRIK1, GRIN3A, GRIP1, GRK1, GSDMB, GSE1, GSN, GSTO1, GSTP1, GSTT2, GTF2A2, GTF2E2, GTF2F2, GTF2H5, GTF2IRD1, GTF3C1, GTPBP3, GUCY1A2, GYG1, GYG2, GYPC, H1-10, H2AC18, H2AC20, H2BC5, H3-3A, H4C14, H4C7, HACL1, HACL2, HADH, HADHB, HAGH, HAPLN1, HARS1, HAT1, HCFC1R1, HCN3, HDAC3, HDAC7, HDAC9, HDGFL1, HEATR3, HECTD2, HECW2, HEPACAM, HERC4, HES1, HEXD, HHIP, HIF1AN, HILPDA, HINFP, HIPK1, HIRA, HK1, HLA-A, HLA-C, HLA-DRB4, HLA-F, HLTF, HM13, HMGB2, HMGCL, HMGCS1, HMGN1, HMOX2, HNF1B, HNMT, HNRNPA0, HNRNPH1, HNRNPH2, HNRNPUL2, HOXA1, HOXC8, HOXD8, HPN, HPS4, HPS5, HSD17B10, HSD17B12, HSD17B14, HSD17B4, HSDL1, HSDL2, HSF1, HSPA2, HSPA4, HSPA9, HSPB7, HSPB8, HSPB9, HTATIP2, HTR7, HTRA1, HYCC2, HYDIN, HYI, HYOU1, IARS2, IDH1, IDH2, IDH3B, IFI27L2, IFI6, IFITM2, IFNAR2, IFT38, IFT88, IGDCC4, IGFBP7, IGFLR1, IGHMBP2, IGSF11, IK, IKBIP, IL13RA1, IL15, IL17D, IL17RA, IL17RC, IL22RA2, IL2RA, IL6, IL6ST, ILF2, ILF3, IMPA2, ING3, INS, INTS11, INTS5, INTS9, IP6K1, IPO4, IQCB1, IQCC, IQGAP2, IRF4, IRF9, ISLR, ITGAV, ITGB1, ITGB3BP, ITGB4, ITPR2, IWS1, IZUMO1, JAKMIP1, JRK, JUNB, KANSL1, KAT2A, KATNA1, KBTBD3, KBTBD8, KCNC2, KCND1, KCNIP3, KCNJ14, KCNMB1, KCNT2, KCTD1, KCTD12, KCTD3, KDM2B, KDM3A, KIAA1614, KIF12, KIF25, KIF5A, KIR2DL5A, KLHDC1, KLHDC8A, KLK4, KLRC1, KLRC4, KRABD4, KRCC1, KRT3, KRTDAP, KTN1, KY, L3MBTL1, LAMA1, LAMC2, LAMP2, LAMTOR5, LANCL3, LAP3, LAPTM4B, LARP1, LARP7, LAT, LBH, LCE3E, LCE5A, LCOR, LDB3, LDHA, LDHB, LELP1, LEPROT, LFNG, LGALS1, LGTN, LHFPL6, LIFR, LIMS1, LIN28B, LITAF, LMBRD1, LMNB2, LOXL3, LRCH1, LRIG1, LRP12, LRP8, LRRC23, LRRC24, LRRC36, LRRC40, LRRC42, LRRC7, LRWD1, LSM3, LUC7L, LUZP1, LXN, LYPD2, LYRM2, LYST, LYVE1, LYZ, LYZL2, LZTR1, MADD, MAFA, MAFB, MAGED1, MAGED2, MAL, MAML3, MANEA, MAP3K20, MAP3K4, MAP4K5, MAPK10, MAPK4, MAPKBP1, MAPRE1, MARK2, MBNL3, MBOAT2, MCEE, MCFD2, MCM5, MCPH1, MCUB, MDC1, MDH1B, ME2, MED14, MED16, MED30, MEF2C, METRNL, METTL1, MFAP4, MFSD1, MGARP, MGMT, MGP, MGST1, MICB, MICOS13, MINDY1, MIOX, MKKS, MKNK1, MLH3, MMAB, MMP15, MMP2, MMP23B, MNS1, MOB3B, MOCS2, MOG, MORN2, MPC1, MPL, MPST, MRAP, MRFAP1L1, MRGPRF, MRPL20, MRPL21, MRPL22, MRPL23, MRPL28, MRPL40, MRPL44, MRPL47, MRPL52, MRPL55, MRPS11, MRPS12, MRPS18B, MRPS26, MRPS28, MS4A12, MSL3, MSN, MSRB3, MTA3, MTDH, MTFR1, MTHFD2L, MTM1, MTUS1, MTX1, MUC15, MUC16, MUC6, MVK, MXRA7, MYBPC1, MYC, MYCBP2, MYH11, MYH7, MYL5, MYL6, MYLK, MYOM3, N4BP1, N4BP2L2, NAB2, NACA, NACC1, NAE1, NAIP, NAPA, NAPG, NAT14, NCALD, NCF4, NCK2, NCOA5, NDEL1, NDRG2, NDUFA11, NDUFB5, NEDD9, NEUROD2, NEUROG1, NFATC1, NFATC2IP, NFE2L2, NFIC, NGDN, NHS, NICN1, NIN, NINJ2, NIPA1, NKRF, NKTR, NLGN1, NMD3, NME1-NME2, NMNAT3, NMT2, NNMT, NNT, NOC3L, NOL11, NOL3, NOL7, NOP56, NOS2, NOTCH2, NPAS3, NPC1, NPC2, NPTN, NQO2, NR2F2, NRAP, NRIP3, NRN1L, NSD1, NSD2, NSMCE1, NTNG2, NTRK2, NUAK1, NUBP1, NUDCD1, NUDCD3, NUFIP1, NUFIP2, NUP37, NUP98, NUPR1, NXT2, OAS3, OGT, OLFML2B, ONECUT2, OPALIN, OPRL1, OR10H4, OR13F1, OR1A1, OR2A7, OR2B6, OR4A5, OR4B1, OR4N2, OR4S2, OR51B5, OR51F2, OR5F1, OR5M8, OR5P2, OR7A10, OR8H3, ORMDL1, OSBPL11, OSBPL7, OSBPL8, OSTC, OSTF1, OTUD7A, PABPC1, PABPN1, PACRG, PAICS, PAIP2, PAK2, PALM2AKAP2, PAM16, PAMR1, PANK1, PAOX, PAPLN, PARK7, PARP4, PARP6, PATZ1, PAX2, PAX8, PBXIP1, PCBP4, PCDH11X, PCDHA3, PCDHB2, PCDHGA3, PCGF1, PCNP, PCP4L1, PDCD10, PDCL, PDE1B, PDE4A, PDE4B, PDE8A, PDE8B, PDLIM3, PDLIM7, PDPN, PDZK1IP1, PDZRN3, PF4V1, PFKFB3, PFKL, PGD, PGK1, PGM1, PGM3, PHB2, PHC3, PHF11, PHF20L1, PHGDH, PHKG1, PHPT1, PHYH, PHYHD1, PHYKPL, PI16, PIGC, PIGH, PIGN, PIGO, PIGP, PIGU, PIK3C2A, PIN1, PIP4K2B, PIP5K1A, PIP5K1B, PIR, PITPNC1, PIWIL3, PKD1, PKD2, PKIB, PKIG, PKNOX1, PLAAT4, PLCD1, PLCE1, PLCL1, PLEKHA1, PLEKHA6, PLEKHG1, PLEKHG4, PLGLB1, PLGLB2, PLIN2, PLIN3, PLOD2, PLP1, PLPP1, PLPP3, PLS3, PLSCR4, PLTP, PMEPA1, PMP22, PNKD, PNLIPRP2, PNO1, PNPLA4, POC1B, POGLUT1, POGLUT2, POGLUT3, POGZ, POLD4, POLDIP3, POLR1B, POLR1E, POLR2G, POLR2J3, PON2, POU3F2, POU6F1, PPA2, PPARD, PPFIA1, PPFIA2, PPFIA3, PPIC, PPIL1, PPIL6, PPIP5K2, PPP1R10, PPP1R15B, PPP1R1B, PPP1R21, PPP1R3B, PPP1R3E, PPP2R3C, PPP2R5B, PPP2R5E, PPP6R2, PRB1, PRCP, PRDM16, PRDX1, PRDX3, PRDX4, PRDX6, PRICKLE4, PRKCQ, PRKCZ, PRMT5, PRNP, PRODH, PROX1, PRPF40A, PRR13, PRR19, PRR3, PRRG1, PRRG3, PRRT2, PRSS3, PRSS53, PRSS55, PRTFDC1, PSIP1, PSMA3, PSMA6, PSMA7, PSMB10, PSMB3, PSMB8, PSMB9, PSMC3, PSMC4, PSMC6, PSMD7, PSME1, PSMG3, PTCD1, PTOV1, PTP4A1, PTPA, PTPN1, PTPRF, PTTG1IP, PUM3, PWWP3B, PXYLP1, QPRT, QRICH1, RAB11FIP4, RAB20, RAB26, RAB29, RAB2B, RAB34, RAB41, RAB4B, RAB5C, RAB7B, RAB8A, RAB9A, RABGGTB, RAC2, RAC3, RAD51, RAD9A, RAET1G, RAF1, RALA, RAMP1, RANBP3, RANGAP1, RAP1GAP2, RASD2, RASL10B, RASL12, RASSF1, RASSF5, RASSF7, RB1, RBBP7, RBL2, RBM10, RBM15, RBM4, RBMS1, RBMY1J, RBPJ, RCBTB2, RCC2, RCE1, RCN1, RCN2, RCSD1, RDH10, RDX, RECQL4, REEP6, RENBP, REPS2, RETREG1, RETREG2, RETSAT, RFFL, RFX7, RFXANK, RGN, RGS1, RGS11, RGS17, RGS22, RGS4, RGSL1, RHCE, RHOA, RHOB, RHOG, RIGI, RIOK3, RIT2, RNASE1, RNASE4, RNASEL, RNF128, RNF13, RNF135, RNF157, RNF19A, RNF32, RNF44, RNH1, RO60, ROGDI, RPA1, RPAP2, RPL22, RPL22L1, RPL23, RPL27, RPL27A, RPL34, RPL36A, RPL41, RPL9, RPLP0, RPS14, RPS15A, RPS17, RPS20, RPS25, RPS27L, RPS6KA2, RPS6KA5, RPUSD2, RPUSD4, RREB1, RRP15, RSAD1, RSPO4, RUNDC3B, RUSC1, RUVBL1, RXRB, RXYLT1, S100A10, S100A13, S100A16, S100A3, S100A6, S100B, S1PR3, SAE1, SAFB2, SAP30, SASH1, SAT1, SCAF1, SCAF11, SCAF4, SCAMP2, SCAND1, SCN1A, SCO1, SCRN2, SDAD1, SDC2, SDHAF3, SDHC, SEC11A, SEC14L2, SEC14L5, SEC22C, SEC23B, SEC61G, SEH1L, SELENBP1, SELENOP, SELENOS, SELL, SEMA5A, SEPHS1, SEPHS2, SERINC4, SERP1, SERPINA3, SERPINB1, SERPING1, SF3A3, SF3B1, SFMBT1, SFRP2, SFRP4, SFT2D1, SFT2D3, SGCD, SGCE, SGK3, SGSH, SGSM3, SGTB, SH2B1, SH2D4B, SH3GLB1, SH3RF3, SHF, SHOX2, SHROOM3, SIGLEC6, SIGLEC7, SIM1, SIPA1L2, SIVA1, SLA2, SLAIN1, SLAMF7, SLC10A7, SLC16A2, SLC18A2, SLC1A1, SLC1A7, SLC22A4, SLC24A1, SLC25A1, SLC25A11, SLC25A14, SLC25A20, SLC25A26, SLC25A3, SLC25A37, SLC25A43, SLC25A52, SLC26A5, SLC29A1, SLC29A4, SLC30A6, SLC31A2, SLC35A2, SLC35A5, SLC35D2, SLC35F3, SLC35F4, SLC35H1, SLC39A1, SLC39A12, SLC39A8, SLC44A1, SLC44A3, SLC45A2, SLC47A1, SLC60A2, SLC66A3, SLC6A18, SLC71A2, SLC9A1, SLCO1B3, SLCO1C1, SLK, SMAD9, SMC2, SMC3, SMC4, SMG7, SNAPC2, SNAPC3, SNRNP70, SNRPB, SNRPF, SNTB1, SNX1, SNX11, SNX13, SNX18, SNX2, SNX27, SNX5, SOCS7, SOD2, SON, SORBS2, SOX2, SOX6, SOX9, SP3, SP8, SPAG9, SPARC, SPARCL1, SPART, SPATS2, SPCS1, SPCS2, SPEG, SPG21, SPHK2, SPOP, SPP1, SPPL2A, SPRY1, SPTB, SRBD1, SRD5A2, SRGAP2, SRI, SRM, SRP14, SRP9, SRPK3, SRPX, SS18, SS18L2, SSPN, SSR2, SSR3, SSR4, SSRP1, SSTR2, SSU72, ST6GALNAC3, STAG1, STAG2, STAMBP, STARD6, STAT3, STEAP4, STH, STK35, STK40, STOM, STOX1, STOX2, STRC, STRN3, STT3A, STX5, STX8, STXBP3, STXBP6, SUCLG2, SUGP2, SUOX, SURF2, SURF4, SVBP, SWAP70, SYCN, SYNC, SYPL1, SYT3, SYTL1, TACC2, TACR2, TACSTD2, TADA3, TAF1C, TALDO1, TANK, TARDBP, TAS2R13, TAS2R14, TAS2R3, TAS2R42, TBC1D10B, TBC1D31, TBC1D8B, TBL3, TBP, TBX1, TCEA1, TCEA3, TCF12, TCF4, TCIRG1, TCOF1, TCP11L2, TECR, TENT2, TENT4A, TENT5D, TES, TET1, TFAM, TGDS, TGFBR3, TGIF1, THAP7, THEM4, THRA, TIMCC, TIMM10B, TIMP4, TJP2, TLCD3A, TLE6, TLL1, TLR2, TLR8, TM9SF1, TMBIM4, TMCC2, TMCO1, TMCO5A, TMED1, TMED10, TMED2, TMED5, TMED7, TMEM108, TMEM116, TMEM123, TMEM141, TMEM144, TMEM145, TMEM147, TMEM14C, TMEM158, TMEM163, TMEM18, TMEM183A, TMEM191B, TMEM44, TMEM59, TMEM63B, TMEM63C, TMEM69, TMEM74, TMEM97, TMT1A, TMTC2, TMTC4, TMX2, TNFRSF11B, TNFRSF12A, TNFRSF25, TNNI3, TNNT2, TNP1, TNPO1, TNS2, TOM1, TOMM22, TOR1AIP1, TP53BP2, TPD52, TPD52L1, TPH2, TPI1, TPST1, TRA2A, TRADD, TRAF2, TRAF3IP2, TRAM1, TRAPPC10, TRAPPC4, TRIM14, TRIM16, TRIM22, TRIM48, TRIM5, TRIM51, TRIM73, TRIP12, TRIP6, TRMT1, TRMT13, TRO, TRPC4, TRPC7, TRPM2, TSC22D4, TSEN34, TSHR, TSLIG1, TSLIG3B, TSNAX, TSPAN3, TSPO, TSR1, TSSK1B, TST, TTC5, TTLL8, TUBA1A, TUBB6, TUFT1, TULP4, TUT4, TVP23B, TWSG1, TXNDC12, UBA52, UBA6, UBAC2, UBC, UBE2A, UBE2C, UBE2D2, UBE2I, UBE2J2, UBE2L6, UBE2O, UBE2Q1, UBE2V2, UBL4A, UBR2, UBTD2, UBXN11, UCK1, UGCG, UGGT1, UGT2B11, ULBP1, ULK1, UNG, UPF1, UPK2, UPP2, UQCRFS1, URGCP, USP1, USP14, USP15, USP16, USP21, USP34, USP35, USP36, USP48, USP6NL, USP8, VAMP1, VAMP3, VAMP7, VASH2, VASN, VCAM1, VCX3A, VDAC2, VIM, VKORC1, VPS16, VPS26B, VPS36, VPS41, VPS4A, VPS8, VWA1, VWC2, WDFY1, WDR25, WDR44, WDR45B, WDR48, WDR49, WDR83, WDR89, WEE1, WFDC1, WFDC2, WFIKKN1, WLS, WNT10A, WNT2, WNT2B, WRAP53, WSCD1, WWC1, XCL1, XKR6, XKR8, XRN1, YAP1, YARS1, YBX2, YIPF6, YME1L1, YPEL2, YPEL3, YY1AP1, ZBTB1, ZBTB20, ZBTB45, ZBTB5, ZDHHC14, ZDHHC2, ZDHHC22, ZFAND2A, ZFAND3, ZFHX2, ZFP28, ZFP36, ZFP36L2, ZFP37, ZFP64, ZFX, ZFYVE27, ZIC2, ZIC4, ZMYM6, ZMYND11, ZMYND12, ZNF142, ZNF174, ZNF185, ZNF213, ZNF217, ZNF248, ZNF274, ZNF276, ZNF281, ZNF317, ZNF318, ZNF32, ZNF324, ZNF324B, ZNF337, ZNF341, ZNF35, ZNF354A, ZNF451, ZNF461, ZNF485, ZNF512B, ZNF513, ZNF521, ZNF529, ZNF540, ZNF554, ZNF565, ZNF570, ZNF573, ZNF585A, ZNF589, ZNF593, ZNF595, ZNF609, ZNF614, ZNF615, ZNF639, ZNF653, ZNF654, ZNF665, ZNF678, ZNF689, ZNF705A, ZNF721, ZNF746, ZNF799, ZNF823, ZNF827, ZSCAN4, ZSWIM1
Column: Table_1.xlsx-Table_S5-Table_S5

Paper: PMC11058985 (part 2 of 6)
